Paper: PMC8280817 (part 1 of 2)
Gene lists read by software from the paper's tables and supplementary files (Rummagene). Names were converted to human gene symbols, whatever the organism studied; row order is not kept.

Column: EMBJ-40-e106355-s010.xlsx-Enriched_WTvsKO-Gene_names
Caption: Dataset EV1  Click here for additional data file
Genes (1391): AAK1 AASDHPPT ABHD14B ABI1 ABI2 ABLIM1 ABLIM3 ACAA2 ACAT1 ACIN1 ACO1 ACOT7 ACOX1 ACSL3 ACTA1 ACTBL2 ACTL6A ACTN4 ACTR1A ACTR2 ACTR3 ADPRHL1 ADRM1 AEBP2 AFAP1L1 AGPS AHNAK AHNAK2 AIFM1 AIMP1 AIMP2 AJUBA AK6 AKAP8 AKAP8L AKR1A1 AKR7L ALCAM ALDH2 ALDH7A1 ALDH9A1 ALPP AMIGO2 AMPD2 ANKRD17 ANKRD52 ANO3 ANP32B ANP32E ANXA3 ANXA7 AP1G1 AP1M1 AP1S1 AP2A1 AP2B1 AP2M1 AP3B1 APEH APMAP APOBEC3F APOL4 APRT ARAF ARCN1 ARF1 ARF4 ARFGAP1 ARFGAP2 ARFGAP3 ARFGEF2 ARHGAP29 ARHGEF17 ARHGEF2 ARL3 ARL6IP4 ARMC6 ARMCX2 ARPC1B ARPC2 ARPC3 ARPC4 ARPC5 ARPC5L ARPP19 ASNS ASPH ASPSCR1 ATAD3A ATG3 ATG4B ATG5 ATL3 ATOSA ATP10B ATP1B3 ATP2B3 ATP5F1D ATP5ME ATP5MF ATP5MK ATP5PB ATP5PO ATP6V0A1 ATP6V0A2 ATXN2 ATXN3 AUP1 BAG2 BAIAP2 BANF1 BCAM BCAP31 BCAS2 BCAT1 BCCIP BICD2 BIN1 BKGD BLM BLOC1S2 BLVRA BLVRB BOLA2 BOP1 BRAP BRAT1 BSG BTF3 BTF3L4 BYSL BZW1 C12orf43 C15orf40 C1orf50 C9orf78 CAB39 CACYBP CALB2 CALCOCO2 CALD1 CALML3 CAMK2D CAMK2G CAND1 CAPN1 CAPN2 CAPNS1 CAPRIN1 CAPZA1 CAPZA2 CAPZB CARM1 CARS1 CAST CAVIN1 CAVIN2 CBFB CBX3 CBX5 CCAR1 CCDC102A CCDC22 CCDC42 CCDC50 CCDC93 CCN1 CCNB1 CCZ1 CD101 CD2AP CD44 CD59 CDC123 CDC20 CDC27 CDC42 CDC42EP1 CDC42EP4 CDC45 CDK1 CDK5 CDK5RAP3 CELF1 CENPF CEP131 CEP170 CEP43 CEP55 CEP78 CETN2 CHD1L CHD4 CHLSN CHMP1A CHMP2B CHMP4A CHORDC1 CIP2A CIT CKAP5 CKB CLASP2 CLIC1 CLIC4 CLINT1 CLNS1A CLPB CLSPN CLTB CLTC CMAS CMC1 CNN1 CNN2 CNN3 CNOT1 CNOT12 CNOT2 CNOT3 CNP CNPY3 COG3 COL1A1 COLGALT1 COMMD10 COMMD4 COPB1 COPE COPG1 COPG2 COPS3 COPS5 COPS7A COPS8 COPZ1 CORO1B CORO1C CORO2A CORO2B CORO7 COX4I1 COX5A COX7A2 COX7A2L COXFA4 CPA4 CPNE2 CPNE3 CPNE8 CPOX CPSF3 CRABP2 CRACDL CRAMP1 CREBBP CRKL CRMP1 CRTAP CRYAB CRYZ CSNK2A2 CSNK2B CSRP1 CSTB CSTF1 CSTF2 CSTF3 CT45A3 CTBP2 CTNNA1 CTNNBL1 CTR9 CTSV CTTNBP2NL CTU2 CUL3 CUTA CUX1 CWC15 CWC27 CWF19L1 CYB5R3 CYFIP1 DAB2 DAD1 DAP3 DAPK3 DARS2 DAZAP1 DBN1 DBNL DCTN2 DDAH2 DDX1 DDX18 DDX23 DDX39B DDX3X DDX41 DDX47 DDX50 DDX6 DEK DENND2B DENR DERL1 DFFA DHCR7 DHX15 DHX30 DHX40 DIAPH1 DIDO1 DIMT1 DIS3 DKC1 DLG1 DLG5 DLGAP5 DLST DMBT1 DMD DMTN DNAH7 DNAJA3 DNAJA4 DNAJB2 DNAJB4 DNAJB5 DNAJB6 DNAJC10 DNAJC19 DNAJC2 DNAJC21 DNAJC7 DNAJC8 DNAJC9 DNM1 DNM1L DNM2 DNMT1 DPM1 DPP3 DR1 DRC2 DRG1 DRG2 DSC3 DSG2 DST DSTN DTX3L DTYMK DUSP12 DUSP3 DUT DYNC1H1 DYNC1I2 DYNC1LI2 DYNLL1 DYNLRB1 ECH1 ECHS1 ECI2 ECM1 ECPAS ECT2L EDC4 EDF1 EDIL3 EEF1A1 EEF1A2 EEF1B2 EEF1G EFCAB5 EHBP1L1 EHD1 EIF1 EIF2AK2 EIF2B3 EIF2B5 EIF2D EIF3B EIF3D EIF3E EIF3H EIF3I EIF3M EIF4E EIF4G2 EIF5 ELAC2 ELAVL1 ELOC ELP1 ELP5 EMC2 EMD EMG1 ENAH ENOPH1 EPB41L2 EPHA2 ERAL1 ERLIN1 ESYT1 ETFA ETHE1 EXOC4 EXOC6B EXOC7 EXOSC10 EXOSC3 EXOSC4 EXOSC9 EZHIP F13A1 FAAP24 FAF2 FAHD2A FAM120A FAM91A1 FANCM FARSA FASTKD2 FBL FBLL1 FBXO2 FBXO30 FDPS FEN1 FERMT2 FH FHL2 FKBP10 FKBP1A FKBP6 FKBP8 FLII FLNA FLNB FN1 FOXK1 FRG1 FSCN1 FTH1 FUBP3 G3BP2 GADD45GIP1 GALK1 GALNT2 GANAB GAS2L3 GATAD2A GATD1 GBE1 GBF1 GCC2 GDI2 GDPD3 GEMIN5 GEMIN7 GET3 GET4 GGCT GGCX GGH GIGYF2 GINS2 GIT1 GLIPR2 GLMN GLO1 GLOD4 GLRX3 GMFB GMPS GNA13 GNAI2 GNAI3 GNAS GNB1 GNB2 GNG12 GNL1 GNL3 GOLGA2 GOLGA3 GOLGB1 GOLPH3 GON4L GOT1 GPC1 GPD2 GPHN GRPEL1 GRPEL2 GRWD1 GSTK1 GSTO1 GTF2F1 GTF2F2 GTF2H1 GTF2H2C GYG1 GYS1 H1-0 H1-2 H2AC14 HADHA HARS1 HAX1 HBS1L HDAC1 HDAC2 HDGFL2 HERC2 HGS HIGD1A HIP1R HLA-B HMGB1 HMGB2 HMGCS1 HMMR HNRNPA2B1 HNRNPAB HNRNPD HNRNPF HNRNPH1 HNRNPH2 HNRNPM HNRNPR HNRNPUL1 HOOK3 HP1BP3 HPSE HS1BP3 HSD17B10 HSD17B12 HSF1 HSP90AB1 HSPA14 HSPA6 HTATSF1 HUWE1 IDH1 IDH3B IFI16 IGBP1 IGF2BP3 IGF2R IK IKBIP IL18 IL36G IL37 ILK IMMT IMPDH1 IMPG2 INF2 INPP1 IPO5 IPO9 IQGAP1 IQGAP3 IREB2 IRF2BP1 IRF2BP2 IRF2BPL IRGQ IST1 ITGAV ITGB1 ITGB6 ITPA ITPR3 ITPRID2 IWS1 JMJD6 KATNA1 KATNAL2 KCTD12 KCTD13 KCTD14 KDM1A KIAA1210 KIAA1217 KIAA1671 KIF13B KIF15 KIF23 KIF2C KIF3A KIF3B KIF4A KIF5B KLC1 KLHL17 KPNA1 KPNA6 KPRP LAMC1 LAMP1 LAMP2 LAMTOR3 LARP7 LARS1 LAS1L LAT2 LBR LCA5L LCN2 LCP1 LEMD2 LEO1 LGALS8 LGMN LIG3 LIMA1 LIMD2 LIMS1 LIN7C LLGL1 LMCD1 LMNA LMNB1 LMNB2 LMO7 LPP LRP1 LRRC47 LRRFIP2 LRWD1 LSM12 LSM14A LSM14B LSM3 LUC7L3 LUZP1 LYN LZTFL1 MACF1 MAFF MAGEA1 MAGEA4 MAGEC1 MAGED1 MAGED2 MAGOHB MAP1S MAP3K20 MAPK1IP1L MAPRE1 MASTL MATR3 MBD3 MBD5 MBNL1 MBOAT7 MCCC1 MCCC2 ME2 MED15 MED22 MESD METAP2 METTL3 MIB1 MICAL2 MIF MISP MLF2 MLH1 MNT MOV10 MPHOSPH10 MPRIP MRC2 MRPL11 MRPL13 MRPL14 MRPL15 MRPL18 MRPL19 MRPL20 MRPL23 MRPL24 MRPL28 MRPL3 MRPL37 MRPL38 MRPL4 MRPL40 MRPL43 MRPL44 MRPL45 MRPL48 MRPL49 MRPL53 MRPL54 MRPS10 MRPS18B MRPS2 MRPS23 MRPS26 MRPS27 MRPS31 MRPS34 MRPS35 MRTO4 MSH6 MSI2 MT-CO2 MTA2 MTHFD2 MTPN MVP MYBBP1A MYEF2 MYH10 MYL12A MYL3 MYL4 MYL6 MYL9 MYO18A MYO1B MYO1C MYO1E MYO5B MYO6 NAA10 NAA16 NAA25 NAA40 NAF1 NAP1L1 NAPA NAPG NARS1 NAXE NCAPD2 NCAPG NCKAP1 NCOR2 NCSTN NDC80 NDN NDRG1 NDUFA5 NDUFA9 NDUFB10 NDUFB9 NDUFS1 NDUFS2 NDUFS3 NDUFV2 NEDD4L NEFL NEGR1 NEK1 NELFA NELFE NENF NEURL4 NEXN NF2 NFKB2 NFYA NHERF1 NHLRC2 NHP2 NIBAN2 NIFK NIPSNAP1 NME3 NMT1 NNMT NOB1 NOMO1 NONO NOP16 NOP58 NOP9 NOSIP NPAT NPM1 NPM3 NQO1 NRAS NSDHL NSF NSFL1C NT5DC2 NUDT1 NUDT5 NUFIP2 NUP107 NUP133 NUP153 NUP155 NUP214 NUP35 NUP54 NUP62 NUP98 NUSAP1 NUTF2 NXF1 NXN OAT OBI1 OCIAD1 OGA OGDH OGT OPA1 OPTN OS9 OSBP OSTC OTUD6B P3H1 P4HA1 PABPC1 PACSIN2 PACSIN3 PAFAH1B2 PAFAH1B3 PAGE2B PAIP1 PAK1 PALLD PALM PALM2AKAP2 PAPSS2 PARD3 PARP14 PARP4 PARVA PAWR PBDC1 PCBP2 PCBP3 PCM1 PCNP PDCD5 PDCL3 PDHA1 PDHX PDIA4 PDLIM5 PDLIM7 PDRG1 PDZD11 PEA15 PEBP1 PELO PELP1 PEPD PFDN5 PGAM1 PGM5 PGRMC1 PHAX PHF6 PHLDB1 PHLDB2 PICALM PIGK PIH1D1 PIP4P1 PKP1 PLCG1 PLEKHA5 PLEKHG3 PLOD2 PLOD3 PLRG1 PLXNB2 PML POF1B POLD1 POLD3 POLDIP2 POLE3 POLR1C POLR1F POLR2A POLR2D POLR2E POLR2L POP1 POR PPFIBP1 PPIA PPIH PPIL1 PPIL3 PPM1D PPME1 PPP1CA PPP1CB PPP1CC PPP1R11 PPP1R12A PPP1R13L PPP1R18 PPP1R9B PPP2R5D PPP4C PPP6R3 PRC1 PRCC PRCP PRDX2 PREP PRIM1 PRIMPOL PRKAB1 PRKAG1 PRKAR1A PRKCA PRKCI PRKCSH PRKRA PRNP PROX1 PRPF19 PRPF3 PRPF4 PRPF40B PRPSAP1 PRRC1 PRRC2B PSAP PSAT1 PSD PSIP1 PSMA1 PSMA2 PSMA3 PSMB1 PSMB2 PSMB3 PSMB5 PSMD12 PSMD13 PSMD14 PSMD5 PSMD6 PSMD8 PSMD9 PSME3 PSME3IP1 PSMF1 PSMG1 PSPC1 PTBP1 PTBP2 PTCD3 PTGES3 PTMA PTPA PTPN1 PTPN23 PTRH2 PUM1 PUS1 PXDN PYCR3 PYGL QKI RAB13 RAB1B RAB5C RAB7A RAC1 RACGAP1 RAD21 RAD23B RAD52 RAE1 RAI14 RALY RANBP3 RANBP9 RAP1GDS1 RAP2B RAPH1 RARS1 RASA1 RAVER1 RBBP4 RBBP7 RBM10 RBM27 RBMS2 RBP1 RCC2 RCOR1 RDH11 REPS1 RFC3 RFC4 RFC5 RFTN1 RGPD3 RHOC RIMOC1 RMI1 RMI2 RNF111 RNF2 RNF20 RNF40 RNPS1 RO60 ROCK2 RPA1 RPA2 RPA3 RPIA RPL10 RPL10A RPL13 RPL13A RPL17 RPL18A RPL19 RPL21 RPL24 RPL27 RPL27A RPL30 RPL32 RPL35A RPL36 RPL37A RPL38 RPL4 RPL5 RPLP0 RPLP1 RPRD1B RPS14 RPS19BP1 RPS24 RPS27L RPS28 RPS29 RPS3 RPS3A RPS5 RPS7 RRAS2 RRP12 RRS1 RSL1D1 RSU1 RTF1 RTF2 RUFY1 RUNX1 RUVBL1 S100A10 S100A13 SAFB SAP30 SAP30BP SART1 SART3 SASS6 SBSN SCPEP1 SCRIB SCYL1 SDCBP SDF2L1 SDF4 SDHB SDR9C7 SEC11A SEC13 SEC16A SEC22B SEC23A SEC23B SEC23IP SEC61A1 SEC61B SEMA7A SERPINB4 SERPINB6 SERPINH1 SETD3 SF3A3 SF3B6 SFXN1 SFXN3 SGPL1 SH3GL1 SH3GLB1 SH3KBP1 SH3PXD2B SHARPIN SHC1 SHCBP1 SIPA1 SIPA1L1 SKA3 SKIC3 SKP1 SLAIN2 SLC16A1 SLC1A4 SLC25A1 SLC25A11 SLC25A13 SLC25A4 SLC25A6 SLC2A3 SLC4A1AP SLC7A5 SLU7 SLX9 SMAD2 SMARCA2 SMCHD1 SMG8 SMG9 SMNDC1 SMTN SMU1 SNAP23 SNRNP200 SNRPC SNRPE SNRPN SNTB2 SNX18 SNX2 SNX5 SNX8 SON SORT1 SPAG9 SPATS2 SPATS2L SPC24 SPC25 SPCS2 SPCS3 SPDL1 SPECC1 SPTAN1 SPTBN1 SPTLC1 SREK1 SRPK1 SRPRA SRPRB SRRM2 SRSF11 SRSF2 SRSF3 SRSF4 SRSF9 SS18L2 SSBP1 SSH3 SSR1 SSR3 SSR4 STAM STAM2 STAT1 STAU1 STAU2 STEEP1 STIM1 STK3 STMN2 STRN4 STT3B STUB1 STX5 STXBP2 SUB1 SUDS3 SULT1A1 SUMF2 SUPT6H SUPV3L1 SVIL SYCP1 SYNE1 SYPL1 TAB1 TAB2 TACO1 TAF10 TAF4 TAF7 TAF9B TAGLN TAGLN2 TALDO1 TARDBP TAX1BP1 TAX1BP3 TBC1D4 TBCB TBCE TBL1XR1 TCEA1 TCERG1 TCHH TECR TEKT2 TERF2 TFAM TGFB1I1 TGIF2LX TGM5 THOC2 THY1 TIAL1 TIGAR TIMM13 TIMM44 TIMM50 TJAP1 TK1 TLN1 TM9SF3 TM9SF4 TMED1 TMED10 TMEM109 TMEM201 TMEM214 TMEM263 TMEM33 TMF1 TMOD1 TMOD3 TMPO TMX2 TMX3 TOLLIP TOM1 TOMM22 TOMM40 TOP1 TOP2A TOX TP53BP1 TPM1 TPM2 TPM3 TPM4 TPP2 TPRN TPT1 TPX2 TRA2A TRAF2 TRAP1 TRAPPC2L TRAPPC3 TRIM16 TRIM23 TRIM27 TRIO TRIOBP TRIP10 TRIP12 TRMT10C TRMT61A TSLIG3A TSPAN10 TSPYL5 TUBA1C TUBA4A TUBB2B TUBB3 TUBB4B TUBGCP3 TUFT1 TWF2 TWNK TXNDC5 TXNDC9 TXNL1 TXNRD1 UACA UBA6 UBAP2 UBAP2L UBASH3B UBE2C UBE2G1 UBE2O UBE2Q2 UBE2R2 UBE2T UBE2Z UBE4A UBL4A UBL7 UBXN2A UBXN7 UFM1 UGGT1 UHRF1 ULBP2 UNC13D UNC45A UPF1 UPF3B URI1 USP10 USP14 USP15 USP39 USP47 USP7 USP9Y UTP14A UTP15 VAPA VAPB VASP VBP1 VCP VDAC1 VDAC2 VMA21 VPS18 VPS37B VPS37C VPS4B VRK2 WAC WASF2 WASHC2C WASHC4 WASHC5 WDR1 WDR11 WDR12 WDR47 WDR5 WDR6 WDR74 WNK1 WRN WTAP XIRP1 XPNPEP1 XPO5 XPOT XRCC6 XRN2 YES1 YLPM1 YRDC YTHDF1 YTHDF3 YWHAH YWHAQ ZBTB4 ZC3H11A ZC3H14 ZC3H18 ZC3HAV1 ZCCHC8 ZFHX3 ZMPSTE24 ZNF185 ZNF281 ZNF318 ZNF639 ZNG1A ZNRD2 ZW10 ZWILCH

Column: EMBJ-40-e106355-s010.xlsx-Enriched_MMCvsControl-Gene_names
Caption: Dataset EV1  Click here for additional data file
Genes (580): AAGAB AARSD1 ABLIM1 ACADVL ACO2 ACOT7 ACTN1 ACTN4 ACTR2 ACTR3 ADD1 AGFG1 AHCY AHSA1 AKAP12 AKAP8L ALDH18A1 ALDH1B1 ALPP ALYREF ANXA1 ANXA6 APEH APOD ARF1 ARFGAP1 ARG1 ARHGDIA ARPC3 ATAD3A ATP1A1 ATP2A2 ATP5F1B ATP5MF AZGP1 BAIAP2L1 BCAP31 BCCIP BCLAF1 BLMH BSG BTBD10 BTBD9 BZW1 C1QBP C9orf78 CACYBP CALM1 CANX CAP1 CAPN1 CAPN2 CAPZA1 CAPZA2 CAPZB CASP14 CAST CAT CAVIN2 CBX3 CBX5 CCDC6 CCT2 CCT5 CCT6A CCT8 CD44 CD59 CDC37 CDC42 CDK1 CDSN CELF1 CEP131 CFL1 CFL2 CHCHD3 CHMP5 CHORDC1 CHTOP CLNS1A CNOT12 COIL COPS2 COPS6 CORO2A CPA4 CPNE2 CPNE3 CPNE8 CPSF3 CPSF6 CRAMP1 CREBBP CRYAB CSDE1 CSNK2A2 CSTA CSTF2 CSTF3 CTNNA1 CTNNB1 CTNNBL1 CTSD CTTN CTTNBP2NL CYRIB DAD1 DAZAP1 DBN1 DCTN4 DCTN5 DDX19A DDX42 DDX6 DENR DKC1 DLAT DLD DLST DMTN DNAJC10 DNM1 DPYSL2 DPYSL3 DR1 DSC1 DSG1 DUT ECH1 ECHS1 ECI2 EIF1AX EIF2B2 EIF3A EIF3G EIF3M EIF4A1 EIF4B EIF4H EIF5 EIF5A ELOC ELP1 ENAH EPB41L2 EPB41L3 ERH ERP29 ESYT1 EWSR1 FAM120A FBL FIP1L1 FKBP10 FLG2 FLII FLNC FLOT1 FLOT2 FMR1 FN1 FOXK1 FUBP1 FUBP3 FUS FXR1 FXR2 G3BP2 GALK1 GART GIGYF2 GLIPR2 GNAI2 GNAI3 GNAS GNB1 GNB2 GNG12 GOLGA4 GOLGB1 GON4L GPKOW GTF2E2 HADHB HAT1 HCFC1 HDAC2 HDGF HERC2 HK1 HMGA1 HNRNPA0 HNRNPA1 HNRNPA2B1 HNRNPA3 HNRNPAB HNRNPC HNRNPDL HNRNPF HNRNPH2 HNRNPH3 HNRNPK HNRNPL HNRNPM HNRNPR HNRNPU HNRNPUL1 HNRNPUL2 HSP90AA1 HSP90AB1 HSP90B1 HSPA14 HSPE1 IDH1 IGBP1 IGF2R IK ILF3 IMMT IPO4 IPO5 IPO7 IQGAP1 ITGB1 ITPRID2 KANK1 KCTD20 KHSRP KIAA1210 KIAA1671 KIF23 KIF2A KIF5B KLC1 KPRP KRT18 KTN1 LARP1 LARP4 LASP1 LEMD2 LGALS1 LGALS7 LIMA1 LIN7C LMCD1 LMNA LMNB1 LMNB2 LMO7 LONP1 LRPAP1 LRRC47 LRRC59 LRRFIP1 LRRFIP2 LSM14B LTA4H LYN MAGEA1 MANF MAP1A MAP7D1 MARCKSL1 MATR3 MBOAT7 MIB1 MISP MOB1A MOGS MOV10 MPRIP MRGBP MRPS2 MRPS31 MSH2 MSI2 MSN MTHFD2 MTREX MVP MYH10 MYH14 MYL12A MYL4 MYL6 MYL9 MYO18A MYO1B MYO1C MYO6 NAP1L1 NAP1L4 NARS1 NASP NCK2 NDRG1 NELFE NES NEURL4 NEXN NF2 NHLRC2 NME3 NOL11 NOMO1 NPAT NPLOC4 NSF NSFL1C NSUN2 NTPCR NUDC NUP50 NUP58 NUP98 OGDH OTUB1 P3H1 PABPC1 PABPC4 PAK2 PALM2AKAP2 PAPSS2 PARK7 PAWR PBK PCM1 PCMT1 PDAP1 PDIA4 PDLIM2 PDLIM4 PEA15 PGAM1 PGAM5 PHB1 PHB2 PHGDH PHLDB1 PIH1D1 PIP PLCG1 PLEC PLEKHG3 PLOD3 PLRG1 PNN POLD1 POLDIP3 POLR1G PPID PPIL1 PPP1CA PPP1CB PPP1R12A PPP1R12C PPP1R18 PPP1R9B PPP2R1A PPP2R2A PQBP1 PRC1 PRDX1 PRDX2 PRDX3 PRDX6 PREP PRIMPOL PRKCA PRKCSH PROX1 PRPF31 PRPF4 PRRC2A PRRC2C PSMA1 PSMA4 PSMA5 PSMA6 PSMC1 PSMC3 PSMC4 PSMC5 PSMC6 PSMD1 PSMD12 PSMD2 PSMD4 PSME3 PTGES3 PUF60 PURA PURB PXN RAB11B RAB1B RAB5C RACGAP1 RACK1 RAI14 RBBP7 RBM12 RBM25 RBM27 RBM3 RBM4 RBM8A RBMX RCN1 RCN2 RFC2 RFTN1 RNF2 RNF20 RNH1 RNPS1 RPL13 RPL19 RPL26 RPL5 RPLP1 RPN1 RPS15 RPS24 RPS27A RPS4X RPS5 RRP15 RRS1 RTN4 RUNX1 RUVBL1 S100A13 S100A8 S100A9 SAFB2 SARNP SART1 SART3 SBSN SCRIB SDF4 SEC13 SEC16A SEC22B SEMA7A SERPINB12 SERPINB3 SERPINB6 SF1 SF3A1 SF3A3 SF3B2 SF3B3 SF3B4 SFN SFXN3 SGO2 SH3GL1 SIPA1 SKP1 SLAIN2 SLC1A5 SLC25A13 SMARCB1 SMARCC1 SMC1A SMN1 SNAP23 SNRNP70 SNRPA SNRPD2 SNRPD3 SNW1 SON SORT1 SPC25 SPCS3 SPECC1 SPTAN1 SPTBN1 SQSTM1 SRSF2 SRSF9 SSBP1 SSR1 SSRP1 STAT1 STIP1 STRN STUB1 SUB1 SUFU SUMF2 SUPT16H SVIL SYMPK SYNE1 SYNPO TAF15 TCEA1 TCP1 TGM1 TGM2 TGM3 THRAP3 THY1 TJP1 TLN1 TMED10 TMED9 TMOD3 TMPO TNFAIP1 TOLLIP TOM1 TOMM70 TPM1 TPM2 TPM3 TPM4 TPP2 TPRN TRA2A TRA2B TRIM21 TRIOBP TRIP10 TUFM TWF1 TWF2 TWNK TXLNA TXNDC5 TXNL1 UACA UBA1 UBAP2 UBAP2L UBASH3B UBE2O UBTF UBXN7 UMPS UQCRC2 USP11 USP39 USP47 VAPA VCL VIM VPS28 VPS35 VPS37B VPS4B VTA1 WASHC2C WDR1 WTAP XIRP1 XPNPEP1 XPO1 XPO5 XRN2 YBX1 YBX3 YTHDF2 YWHAB YWHAE YWHAG YWHAH YWHAZ ZBTB25 ZNF185 ZNF207 ZNF326 ZRANB2 ZYX

Column: EMBJ-40-e106355-s010.xlsx-Enriched_ControlvsMMC-Gene_names
Caption: Dataset EV1  Click here for additional data file
Genes (782): AAMP AARS1 ABCE1 ABCF1 ABCF3 ABHD14B ABI1 ACACA ACADM ACIN1 ACLY ACO1 ACOT1 ACSL3 ACTA1 ACTG1 ACTL6A ACTR1A ADRM1 ADSL AFG3L2 AGPS AHCYL1 AHNAK2 AIMP1 AIMP2 AK1 AK2 ALDOC AMPD2 ANKRD17 ANLN ANP32A ANP32B ANXA11 ANXA2 ANXA5 AP1G1 AP2A1 AP2B1 AP2S1 APEX1 API5 ARCN1 ARF4 ARFGAP2 ARHGAP1 ARHGAP29 ARPC2 ARPC4 ARPC5L ATG3 ATIC ATP1B1 ATP5F1A ATP5F1C ATP5PB ATP5PD ATP5PO ATP6AP1 ATP6V0D1 ATP6V1A ATP6V1B2 ATP6V1C1 ATP6V1D ATP6V1E1 ATP6V1F ATP6V1G1 ATP6V1H ATXN2 ATXN2L BAG2 BAG3 BAG6 BAIAP2 BANF1 BCAS2 BLM BOP1 BTF3 BUB3 BYSL CAD CALB2 CALD1 CALML5 CALR CALU CAMK2D CAMK2G CAND1 CAPRIN1 CAV1 CAVIN1 CBFB CCAR1 CCAR2 CCDC124 CCDC47 CCT3 CCT4 CCT7 CD2AP CD2BP2 CDC123 CDC42EP4 CDC5L CDK5RAP3 CDV3 CEP170 CFAP410 CHCHD2 CHD4 CHMP4B CHP1 CIAO2B CIRBP CKAP4 CKAP5 CKB CLEC11A CLIC1 CLIC4 CLINT1 CLPX CLTA CLTC CLU CLUH CMPK1 CNDP2 CNN1 CNN2 CNN3 CNOT1 COL1A1 COL4A2 COPA COPB1 COPB2 COPE COPG1 COPS4 COPS5 COPS8 COPZ1 CORO1C CORO2B CORO7 CPSF1 CPSF7 CRTAP CS CSE1L CSNK2A1 CSNK2B CSTF1 CTNND1 CTPS1 CUL4A CYB5R3 CYFIP1 DAB2 DARS1 DCAF1 DCD DCTN1 DCTN2 DDA1 DDB1 DDOST DDX1 DDX17 DDX21 DDX27 DDX39B DDX3X DDX41 DDX46 DDX5 DECR1 DENND2B DERL1 DHFR DHRS2 DHX15 DLGAP5 DNAJA1 DNAJA2 DNAJB1 DNAJB2 DNAJB4 DNAJC13 DNAJC9 DNM1L DNM2 DPF2 DPP3 DRG1 DSP DST DYNC1H1 DYNC1LI1 DYNLL1 EBNA1BP2 EDC4 EDF1 EEF1A1 EEF1B2 EEF1D EEF1E1 EEF1G EEF2 EFHD2 EFTUD2 EHD1 EHD4 EIF1 EIF2A EIF2AK2 EIF2B3 EIF2S1 EIF2S2 EIF2S3 EIF3B EIF3C EIF3D EIF3E EIF3F EIF3H EIF3I EIF3J EIF3K EIF3L EIF4A3 EIF4E EIF4G1 EIF4G2 EIF5B EIF6 ELAVL1 ELOB EMD EML4 ENO1 EPHA2 EPRS1 EPS15 EPS15L1 ERBIN ERC1 ERLIN2 ERP44 ETF1 ETFA EZR FABP5 FAF2 FAM50A FARSB FASN FAU FBXO2 FDPS FDXR FEN1 FERMT2 FHL2 FKBP3 FKBP4 FLNA FLNB FSCN1 FTSJ3 G3BP1 G6PD GANAB GAPDH GATAD2B GCN1 GDI1 GDI2 GET4 GFPT1 GFUS GNL1 GNL3 GOLGA2 GORASP2 GOT2 GPS1 GRSF1 GRWD1 GSPT1 GSTO1 GTF2E1 GTF2F1 H1-0 H1-1 H1-10 H1-4 H2AC14 H2BC13 H2BC21 H3C15 H4C1 HADHA HDLBP HEBP1 HGH1 HGS HMGB1 HNRNPD HNRNPH1 HP1BP3 HSPA1A HSPA5 HSPA8 HSPA9 HSPB1 HSPD1 HSPH1 HTATSF1 HYOU1 IARS1 IDH3A IGF2BP2 ILF2 ILK IPO9 IRF2BPL IRGQ IWS1 JUP KARS1 KHDRBS1 KHDRBS3 KIF11 KIFC1 KLC2 KPNA2 KPNA3 KPNB1 LAMB3 LAMC2 LAMTOR1 LARS1 LBR LDHA LDHB LGALS3BP LRP1 LRPPRC LRRC40 LSG1 LSM5 LUC7L2 LUZP1 MACF1 MAD1L1 MAGEA4 MAGEB2 MAGEC1 MAGED2 MAP1B MAP4 MAPK1 MAPRE1 MBNL1 MCM2 MCM3 MCM4 MCM5 MCM6 MCM7 MCRIP1 MDH1 MDH2 ME2 MICAL2 MRE11 MRPL12 MRPL15 MRPL38 MRPL4 MRPL41 MRPL46 MRPL48 MRPL49 MRPS18B MRPS22 MRPS23 MRPS26 MRPS27 MRPS7 MSH6 MTA2 MTDH MTHFD1 MTHFD1L MYL3 NAPA NCAPD2 NCAPH NCOR2 NDC80 NDUFB10 NDUFS3 NHP2 NIFK NIPSNAP1 NME1 NME2 NME7 NMT1 NNMT NNT NOLC1 NONO NOP2 NOSIP NPEPPS NUCLEOLIN NUDT1 NUDT21 NUP214 NUP35 NUP43 NUP54 NUP62 NUP93 OBI1 OGA OGT OLA1 OXSR1 P4HA1 P4HB PA2G4 PABPN1 PAF1 PAICS PALLD PARP1 PARVA PCBP1 PCBP2 PCK2 PCLAF PCNA PDCD6IP PDHA1 PDHB PDHX PDIA3 PDIA6 PDLIM5 PEPD PFAS PFDN2 PFDN6 PFN1 PFN2 PGD PGK1 PGRMC1 PHLDB2 PITPNB PKM PLAA PLIN2 PLIN3 PLOD1 PLXNB2 PML PNPT1 POLD3 POLR2C POLR2E PPA1 PPFIBP1 PPIA PPIB PPM1G PPP1CC PPP1R13L PPP1R7 PPP2CA PPT1 PRDX5 PRKAR1A PRKAR2A PRKDC PRMT1 PRMT5 PRPF19 PRPF40A PRPF8 PSMA7 PSMC2 PSMD11 PSMD13 PSMD14 PSMD3 PSMD5 PSMD6 PSMD8 PSMD9 PSME1 PSPC1 PSPH PTBP1 PYCR1 PYGB PYM1 QKI RAB34 RAD50 RALY RAN RANBP1 RANBP2 RANGAP1 RARS1 RBBP4 RBM14 RBM17 RBM28 RBM39 RBMS1 RBX1 RCC2 RCN3 RDX RECQL RELA RFC1 RFC4 RMI1 RMI2 RNMT ROCK2 RPA1 RPA2 RPA3 RPAP3 RPL10 RPL10A RPL11 RPL12 RPL13A RPL14 RPL17 RPL18 RPL18A RPL21 RPL22 RPL23 RPL23A RPL24 RPL27 RPL27A RPL28 RPL29 RPL3 RPL30 RPL31 RPL32 RPL34 RPL35 RPL35A RPL36 RPL36AL RPL38 RPL4 RPL6 RPL7 RPL7A RPL8 RPL9 RPLP0 RPLP2 RPN2 RPP30 RPRD1B RPS10 RPS11 RPS12 RPS13 RPS14 RPS15A RPS16 RPS17 RPS18 RPS19 RPS2 RPS20 RPS21 RPS23 RPS25 RPS26 RPS27 RPS28 RPS29 RPS3 RPS3A RPS6 RPS7 RPS8 RPS9 RPSA RRBP1 RRM2 RTCB RTRAF RUVBL2 S100A11 S100A16 S100A2 S100A7 SCFD1 SDCBP SDHB SEC23A SEC24C SEC31A SERBP1 SERPINH1 SET SF3B1 SF3B6 SFPQ SFXN1 SGTA SH3KBP1 SHMT2 SKA3 SKIC8 SLC25A3 SLC25A5 SLC2A1 SLC3A2 SLC7A5 SLIRP SMARCC2 SMARCE1 SMC2 SMC3 SMC4 SMCHD1 SMTN SND1 SNRNP200 SNRNP40 SNRPA1 SNRPD1 SNRPF SNRPN SNU13 SNX1 SNX18 SNX3 SNX6 SPATS2 SPATS2L SPC24 SRM SRP14 SRP19 SRP68 SRP72 SRP9 SRRM1 SRRM2 SRRT SRSF1 SRSF11 SRSF3 SRSF5 SRSF6 SS18L2 SSB SSR3 SSR4 STAM STAU1 STK26 STK3 STOML2 STRAP SUCLG2 SUGT1 SYNCRIP TACC3 TACO1 TAGLN TAGLN2 TARDBP TARS1 TCERG1 TCIRG1 TCOF1 TFAM TFG TFRC TIAL1 TIMM50 TJP2 TKT TMPO TMX1 TNPO1 TOMM22 TOMM34 TOP2A TOR1AIP1 TPI1 TPR TPT1 TRAP1 TRIM25 TRIM27 TRIM28 TRIP13 TRMT112 TSG101 TSLIG3B TSPYL5 TUBA1C TUBA3C TUBA4A TUBB TUBB2A TUBB3 TUBB4B TUBB6 TXNDC12 TXNDC17 TYMS U2AF1 U2AF2 UBE2C UBE2I UBE2K UBE2N UBE2S UBE2V1 UFD1 UGDH UGP2 UNC45A UPF1 UQCRC1 USO1 USP10 USP15 USP5 USP7 VARS1 VASP VAT1 VCP VDAC1 VDAC2 VPS26A WASF2 WBP11 WDR5 WDR77 WNK1 WRN XRCC1 XRCC5 XRCC6 YARS1 YTHDF1 YWHAQ ZBTB2 ZC3H15 ZNF318 ZNF638 ZW10
